Paper: PMC5715138
Gene lists read by software from the paper's tables and supplementary files (Rummagene). Names were converted to human gene symbols, whatever the organism studied; row order is not kept.

Column: 41467_2017_1793_MOESM5_ESM.xls-Supplementary_data2-Supplementary_data2_Gene_lists_associated_with_translocation_events
Caption: To confirm this, we identified translocations from the WGS data by using the CREST software**2**  Supplementary Data 2
Genes (112): ACMSD ADORA2B ADSS1 AFG2B ANO1 ARFIP1 ASPG ATG13 BCR BLOC1S6 BTBD6 C14orf180 C22orf15 C9 CCDC144A CCND1 CCNT2 CEP170B CLBA1 COA8 COXFA4L3 CRIP1 CRIP2 CSTPP1 CTTN DAB2 DDB2 DGKZ DUOX1 DUOXA2 DYNLRB2 ECT2 EXOC2 F2 FADD FAM180B FHDC1 FNDC3B FYB1 GAL GGTLC2 GNAZ HUS1B IGHMBP2 IGLL5 INF2 KIF26A KLC1 MADD MARK3 MDK MED9 MGAT5 MIF MMP11 MND1 MPRIP MTA1 MYC MYEOV NDUFS3 NR1H3 NT5M OR4B1 OR4C3 OR4S1 OR4X1 OR4X2 PACS2 PIGL PLD4 POU5F1B PPFIA1 PTPMT1 PTPRJ RAB36 RAB3GAP1 RGL4 RICTOR SGCG SIVA1 SLC28A2 SLC2A11 SLC39A13 SMARCB1 SORD SQOR TBC1D26 TDRD9 TEDC1 TERB2 TEX22 TLR2 TMEM121 TMEM131L TMEM212 TNFRSF19 TP53TG3 TP53TG3B TP53TG3C TPCN2 TRIM2 TRMT61A TRPV2 TTC19 UBB VPREB1 WWOX ZBTB42 ZFYVE21 ZNF286A ZNF408

Column: 41467_2017_1793_MOESM5_ESM.xls-Supplementary_data2-Unnamed_9
Caption: To confirm this, we identified translocations from the WGS data by using the CREST software**2**  Supplementary Data 2
Genes (73): ADSS1 AFG2B ARFIP1 ATG13 BCR BLOC1S6 BTBD6 CCND1 CCNT2 CLBA1 COA8 CRIP1 CSTPP1 CTTN DDB2 DGKZ ECT2 EXOC2 FADD FNDC3B FYB1 GNAZ HUS1B IGHMBP2 IGLL5 INF2 KLC1 MADD MARK3 MDK MED9 MGAT5 MIF MND1 MPRIP MTA1 MYC MYEOV NDUFS3 NR1H3 NT5M PACS2 PIGL POU5F1B PPFIA1 PTPMT1 RAB36 RAB3GAP1 RGL4 RICTOR SIVA1 SLC2A11 SLC39A13 SMARCB1 SORD SQOR TBC1D26 TEDC1 TEX22 TMEM121 TMEM131L TNFRSF19 TPCN2 TRMT61A TRPV2 TTC19 UBB VPREB1 WWOX ZBTB42 ZFYVE21 ZNF286A ZNF408
